Paper: PMC10079688
Gene lists read by software from the paper's tables and supplementary files (Rummagene). Names were converted to human gene symbols, whatever the organism studied; row order is not kept.

Column: 41467_2023_37633_MOESM4_ESM.xlsx-Final-Unnamed_2
Caption: identified. Ponatinib’s RTK inhibitory profile was determined using a phospho-RTK array in SAOS-2 and T**1**  Supplementary Data 1
Genes (612): SYVN1, PDS5B, SLC35H1, PRKCA, NUFIP2, AKAP13, COPA, BCLAF1, RAVER1, SLC35B2, ZFHX4, POLR1G, CLK1, SMARCA5, CARHSP1, CDCA5, HNRNPU, RRP1B, TMEM230, MACF1, ESYT1, CHD8, ZYX, RBM6, MTFR1L, CTTNBP2NL, HSPD1, ESYT2, DPYSL3, STMN1, RANGAP1, UFD1, RALY, SASH1, G3BP2, RBM10, STK11IP, ADD3, SETD2, MPZL1, C11orf96, SRRM2, CCNY, PRKCE, MED1, HMGCR, TLE4, FOXK1, EIF3G, ATL1, ESF1, EIF4G2, RRAGC, IQSEC1, OCIAD1, CDCA8, CAST, CHLSN, SUPT5H, BRD3, ZEB1, HARS2, DDX21, WIZ, CDK13, MARCKSL1, CLASRP, PI4KA, CDCA3, SCAF4, COIL, INF2, SNTB1, SLC9A1, CANX, PIEZO1, TRAM1, YEATS2, ZNF318, NUP88, MXRA8, TMX1, ZC3H18, ARHGEF6, AMFR, EIF4A3, PCYT1B, SAFB, IFNAR1, CREBBP, ZNF740, TLN2, EBAG9, ZNF609, DKC1, EIF4G3, BRD4, PTPN1, FLNA, USP36, ZCCHC8, FNDC3B, ADGRL2, STIM2, IGF2R, RETREG2, CAVIN1, EPHA2, ZNF800, FARP1, RAI14, SLC35G2, MAPK1IP1L, TRAFD1, PRP4K, ACACA, DST, PANX1, SRSF11, USP28, BPTF, RPS9, TPI1, RPS6, MIGA2, RABGGTB, JPT1, BSG, CPSF7, NEDD4L, CHD4, CYBRD1, HNRNPK, CHD3, LIMCH1, PRKAR1A, PGRMC2, CAAP1, LRCH3, FAM193A, TRIP10, DYNC1LI1, CTTN, CDK7, SMARCA4, ATF7IP, GPATCH8, PHF8, SCARF2, TOP1, RBM15B, PSMD2, PURB, CAV1, DENND2A, DHCR7, SUCO, SIPA1L1, NCOR2, UIMC1, EFR3A, MDC1, NCBP3, MAP7D1, MTDH, INTS1, FOSL2, CTNNB1, SNRNP70, HJURP, HDGF, SEC22B, ZNF608, MAVS, BICD2, PTMA, KCNMA1, ATXN2, LEMD2, RAD18, H1-4, NELFE, GTF2I, CHP1, HLA-A, DAP, TMEM94, SATB2, NIPBL, PBXIP1, HUWE1, RBMX, SH3BP4, PAGR1, RPRD2, MATR3, VIM, STRIP1, PPIL4, LRRFIP2, SLX4, ANAPC1, SRSF9, ZFR, RB1CC1, LSM14A, ARFGEF2, SCRIB, SAMD11, MLF2, TPD52L2, ARID1B, DDX51, USP42, PRR12, PRKAB2, KIF20B, BCOR, HNRNPUL1, RCC1, SIPA1L3, PABIR1, SMARCA1, SH3PXD2A, TMEM9, NUP214, NSL1, SLC35F6, KIFC1, MEPCE, LZTS1, LRWD1, SCAP, ARID1A, MTA3, CFL1, ZDHHC5, LMNB2, SMC4, GOLGA4, WTAP, SALL3, NDE1, SEPTIN9, TOMM22, NUP188, MYEF2, STRN4, PHRF1, ACSS2, SEC31A, GFPT1, H1-2, PPAN, MFF, TJAP1, H1-5, DMAP1, ATXN2L, CCDC86, STIM1, AKAP11, RBM25, XPR1, LEMD3, ANKLE2, UBXN7, SHROOM3, CHCHD3, SVIL, SLC26A6, CDC42EP1, REEP1, NCAPH2, DUT, EIF4G1, LRRFIP1, GPN1, ATRIP, NRDC, LUZP1, ACOX1, TMF1, GGT7, HASPIN, DYNC1I2, AFF4, PUM1, PEX14, BOD1L1, GNG12, AHCTF1, ZNF281, PARN, EEF1D, SMARCC2, REEP4, PPHLN1, ATP2A2, CBX8, VDAC1, SYNPO2, SYNM, ZZZ3, USP39, SSR1, OSMR, POMT2, ZC3H11A, CENPC, PRRC2B, DSTN, TBC1D15, ARVCF, CIC, MXRA7, WDR62, CCNK, ILF3, LMNA, ZRSR2, MEF2C, PALM2AKAP2, NOP2, ASH2L, ANLN, DBN1, TCOF1, NAP1L4, ABCF1, RBM15, U2AF2, HSPH1, GZF1, NSD2, BRPF1, STEAP3, CDC23, SLIRP, SKIC2, TFAP4, NOTCH2, TERF1, RANBP2, CDH11, NUMA1, CDK12, MORC2, WRAP53, JUN, RPS17, MCM6, TERF2IP, NFRKB, MED24, DHX9, PLEC, WDR44, NOP56, LARP1, RTN4, KMT2A, PWWP2A, NSFL1C, SLC1A5, KHDRBS1, TANC2, PPP1R12A, RFC1, SGPP1, BCL2L13, RETREG3, PDS5A, TRPS1, SCAF1, MCRS1, TEX2, H1-3, ITPRID2, ZMYND8, RBM14, SNIP1, NHSL3, KIDINS220, SRSF6, PAK2, DIDO1, KIF20A, LRCH4, AKAP12, NEXN, CD44, WDR77, RRAS2, RRBP1, TPM1, MAP4, WAPL, PDLIM4, SH3KBP1, CUX1, KTN1, MARCKS, BAZ1B, PALLD, PA2G4, TJP1, RPS27, MAP1A, TOPBP1, AAAS, TRIP12, ZC3H13, CCNL1, FIP1L1, SYNPO, NDC1, INTS3, BCKDHA, EIF3A, DNTTIP2, TMPO, TPX2, SCAMP3, POGZ, TMEM201, MPRIP, NUCLEOLIN, EIF2S2, PUM2, PPP1R10, ZC3HC1, TERF2, BAZ1A, RBM12B, SKA3, MYO9B, TFPT, CCDC6, MYBBP1A, SLC38A3, PSEN2, ADCY3, ACIN1, DNAJC5, MYOF, ZNF644, LMNB1, RPL14, MECP2, FNBP1L, MTA2, CTNND1, SCAF11, ZC3H14, TFAM, NOP58, SON, MGA, C9orf78, ZNF638, PLEKHG3, FLNC, INCENP, ARGLU1, ITPR3, NHERF1, SND1, TTC7A, NUCKS1, CCNYL1, SENP3, BUD13, NOLC1, PPIG, BICRA, BET1L, GORASP2, KLC2, DOCK7, RIF1, GRSF1, AAK1, SMARCC1, ZBTB38, SMPD4, THRAP3, SLTM, NFIC, CLCN7, RMDN3, SELENOS, CDYL, RBM39, CAD, ZNF326, ATF2, EPB41L2, PEA15, PHLDB2, EOMES, CLDN12, PTDSS2, LARP4B, GLI4, NUP107, EIF5B, NUP160, AFAP1, STUB1, TOMM70, PRR11, AKAP17A, NKAP, ABRAXAS1, SRSF10, CCM2, SLC4A7, TRIM28, MCM2, SURF6, LAMTOR1, PSEN1, EMD, PDHA1, POLR1F, BRCA1, PGRMC1, NBN, SAFB2, CHTF18, SMARCA2, IRS1, TAGLN2, NCOR1, LIG3, PRDM2, MIEF1, TAB1, TNRC18, CFL2, MYLK, MICAL3, RAD50, TP53BP1, CALD1, AKAP1, PHF3, KMT2B, TK1, HACD3, EDC4, RPL4, ATG9A, ZNF687, NOL8, CHAF1A, BCL7C, AKT1S1, NPM1, FLII, HNRNPA1, NUP210, SRCAP, ABCC4, DCAF1, SPEN, AMPD2, WFS1, CIT, SRRM1, RBBP6, CCNL2, NAP1L1, LMO7, CLSPN, NUP98, FUNDC2, BUB1B, PSIP1, ZNF316, ZNF462, PKMYT1, NRBP1, RAB6A, UBAP2L, SNTB2, RBL2, H1-10, CENPI, SUMO1, RSL1D1, ADD1, MAGED2, YTHDC1, USP8, CHAMP1, RPRD1B, KIF4A, SCFD1, WDR33, PDE1C, ATP13A1, GBF1, RAB11FIP5, MKI67, ZNF516, RREB1, G3BP1, DPM1, ATP13A3, AHNAK

Column: 41467_2023_37633_MOESM6_ESM.xlsx-SAOS2_pona_vs_SAOS2_DMSO_DEG-Unnamed_9
Caption: expression changes after 24 h of drug treatment (Fig. 5d, e and Supplementary Data **3**)  Supplementary Data 3
Genes (104): TES, COL4A2, CRABP2, CPNE5, DIO2, JDP2, CALCB, IFI35, NUPR1, KIF21B, UBE2L6, GRHL3, CEBPG, CAPS, NPIPA1, CEACAM19, CXCL14, PAPLN, DDIT4, LRRC75B, EDN2, SLC7A5, MYEOV, SLC6A9, IL11, NIBAN1, ASS1, SLC3A2, CCDC122, PAX8, TLR3, ERMN, CTH, SESN2, TIMP4, CST7, TSC22D3, CHAC1, RAB3B, PCK2, TTC39B, CARS1, SYCE1L, CGB3, GPT2, ALOX5AP, WARS1, FERMT3, IFIT2, SNTB1, TUBE1, TRIM16, FLT3LG, SLC48A1, PSAT1, PHGDH, CYP1B1, ATF4, TRIB3, ULBP1, MTHFD2, PMAIP1, SLC7A11, VLDLR, AARS1, CLTCL1, SLC1A5, CPA4, PARP12, TCAF2, DDIT3, INHBE, SLC16A3, DBNDD1, IFRD1, ALDH1L2, CGB5, ENTREP1, SYTL1, ADM2, RIMS3, RPRM, IL20RB, SLN, FAM167A, LIMS2, GADD45A, LIF, JPH2, APOL6, DNASE2, MYO15B, UBA7, GPR155, CALB2, ASNS, AQP3, OTOGL, GPRC5A, DDR2, PDGFB, SLC1A4, ACSS3, OSGIN1

Column: 41467_2023_37633_MOESM6_ESM.xlsx-T1000_pona_vs_T1000_DMSO_DEG-Unnamed_9
Caption: expression changes after 24 h of drug treatment (Fig. 5d, e and Supplementary Data **3**)  Supplementary Data 3
Genes (1045): SNCAIP, SLC37A2, ATP8A1, POLQ, BIRC5, RBBP8, ZNF850, HFE, ASF1B, WNK4, SIVA1, TOMM5, TMEM40, AARS1, NEURL2, PLPPR4, EIF4E3, SMIM3, HECW2, B3GALT4, RGS2, PIK3IP1, UBASH3B, TMEM140, TYMS, B3GNT4, RFC2, ARID5A, FAM186B, CCNE1, CHTF18, DNASE2, TAGLN2, CENPW, TNFRSF19, TONSL, MT2A, IL1B, GALNT14, HSPB3, CAPS, UBR7, SUGCT, PAPLN, COL24A1, GSN, SERPINE1, TUBB3, ARMH1, PLA2G6, PTPN13, PATJ, FOXO1, OIP5, PLCE1, TSC22D3, PBX1, CDC42BPG, UCHL3, NIBAN1, IFIT1, DDIT4, ZNF503, PIK3C2B, SFR1, STING1, ACBD4, C1S, APOL1, EFL1, INA, GABRE, PTCH1, IFRD2, CAMK2N2, ERRFI1, VEPH1, MMS22L, NASP, ANXA2R, CDK5R1, RAMP1, CYS1, RFWD3, MAF, SLC2A11, HOXB4, STK32B, KPNA2, OPHN1, PALS1, CSF1, CCNB1, NOP56, SEMA5A, ATAD5, RNASE4, AMT, PPIC, MSH2, KLHL4, PIGW, CCNA2, RYR2, TENM1, SPRY4, MAFF, CENPP, MAP2K6, NEMP1, H2AZ1, CDKN3, ADM2, THAP10, NPAS2, GBX2, TEDC1, MTFP1, UBALD2, POLE, PARD3B, MCM10, HTRA1, NUP85, NTM, ARL6IP5, CXCL8, SUV39H1, SLC20A1, CYCS, LRRC8C, CKAP2L, RANBP1, CBLN2, CTHRC1, SCAI, MICAL2, LIF, STON1, AKNA, POLA2, ARC, PDZD7, ITGA2, CDC42EP1, KRT34, PLK4, FAT4, EME1, SERTAD4, PKN3, CENPQ, CKS2, CENPL, SWT1, ELK4, HMGA1, RIPOR2, KCNE1, DUSP5, PPM1H, PREX2, SLF1, LMCD1, TMEM8B, TRAIP, CNTN4, SLC19A1, TFRC, TACC3, SHISA3, FANCG, SOX6, KRTAP3-1, CCDC80, VGLL3, HMGB2, RENBP, TMEM91, RASL11A, KIF18A, PRSS3, WHRN, GINS4, KRTAP4-8, OXTR, IFI35, SMTN, PAX8, SLC9A9, RAB27B, PHLDA2, TMEM42, CHAF1B, NMNAT3, ELK3, CENPI, FABP5, SFRP2, TRPC3, PRPF4, NR2C2AP, GFPT2, H6PD, MKI67, STAT2, ZNF367, RAB26, RAPGEF1, NTF3, SDC1, CHAC1, SPTB, RAD54L, CDCA8, GAS1, PROS1, TOE1, RTTN, TLNRD1, TMEM106B, MANF, TOX, STMN1, RFC3, FOSL1, SMC4, GDPD1, MCM8, TMEM200A, FIGNL1, AOX1, AKAP13, POLD1, DIXDC1, PCNA, CKS1B, RASGRP3, PCDH10, HTR7, MASTL, CORO1A, CTNNAL1, C1orf198, SKIDA1, RAB7B, NEFH, NIPA1, ALDH5A1, FGFR3, CEMIP, JMY, ATOSA, DHRS13, FANCD2, WDHD1, PAQR4, CENPO, SPATA33, ANKRD33B, TTC21A, NUF2, BOC, TRIP13, SNCA, PRC1, ZWINT, PALLD, PLSCR4, ABCA5, RELT, ZWILCH, GALNT15, SERINC2, MST1, FANCI, PODNL1, NUDT18, STMN3, MN1, CENPK, FANCA, CNTN1, GXYLT2, PRIM1, TFAP2C, HAT1, KLHL23, HNRNPAB, VMAC, KCNK1, KNSTRN, CCDC85B, EMP1, SNRNP25, AFF3, MAP3K5, ATF4, SPIN4, GBP1, ZNF423, SHTN1, FOXM1, RADIL, TNS2, ICA1L, DDR1, LDLRAD4, NKX3-1, CORO2B, ITPR1, DCBLD2, KIF4A, GLYCTK, CDK2, TRIB3, MASP1, PEX11A, BTG3, ORC1, MSC, KIAA1549L, OLR1, DIAPH3, SEL1L3, SNRPG, C1R, FARSB, IER3, RUMY2, CIP2A, PCDH7, MAGOHB, CA2, BARD1, BICD1, DUSP4, FZD8, GDNF, ZC3H12B, ARHGAP10, FICD, PPIH, NETO2, KLRG1, CACNA1G, POLE3, PNP, DYNC2I2, LCA5, PKD1L2, GPLD1, SMIM1, TAGLN, SHMT1, MYO15B, FAM227B, CCDC15, USP37, UGDH, AUNIP, POU2F2, C4orf46, PCDH9, LIN9, FNDC10, GGCT, ECT2, TTK, HAUS6, MNS1, TCF19, GTF3C5, C7, CENPU, PBK, GINS3, DCK, SKA1, BMP4, TTLL3, BTBD8, CDH6, MCM3, CDKN1C, LRRC59, HOXA13, VIT, EZH2, HIVEP3, CFAP45, UBE2T, ZNF862, HROB, PAPPA, KIFC1, PLAU, UBA7, PELI2, CDCA5, AOPEP, CPAP, KLHL5, KRTAP1-5, KAT2B, MAD2L1, CPM, FBXO32, C20orf96, SLC22A4, DTYMK, PLEKHA1, F3, BORA, SAMD1, SEMA3D, FBXO45, ZNF792, NCEH1, CDCA3, BAIAP3, PLK1, DDIAS, CDC45, OSR1, CDC6, SAMD11, PITPNC1, LOXL4, ARHGAP29, BRCA1, NRGN, CDC7, POLR3K, LRRC75B, TOPBP1, FAM111B, FPGT, PSPH, HAUS7, ESCO2, COL13A1, MCC, DDIT3, RIPK2, ALPK1, MELK, SLC38A1, PIR, SPRED3, XRCC2, ETV5, EPHA5, WRAP53, LRR1, SLC25A27, DSCC1, EDIL3, ACSS1, KIF22, SYNE2, AKR1C3, RIBC2, NUP155, CHAF1A, CYB5R2, IL17RC, NMI, ZGRF1, CCDC85A, ENOX1, LAMB1, ULBP2, NME1, PCLAF, VWA7, TEX30, P2RX6, FGGY, MMP11, LRATD1, CCDC30, SMARCA2, SEMA6A, BUB1, PSMC3IP, PA2G4, CRISPLD1, ETV1, SSH3, TCN2, SMAD9, NDC1, TMT1A, LPGAT1, HJURP, ARHGAP28, NUPR1, SLC43A3, KIF26B, HSP90AA1, RTN2, CCDC86, MFNG, RAD51AP1, PLAUR, PSAT1, IL11, GPR137B, GHR, CHRNA5, NPAS1, PLAT, CSE1L, MINDY4, NDRG1, FAM117B, E2F7, STX1A, SAPCD2, HAUS8, KIF20B, GALM, LDHA, TUBG1, HK2, BLM, POP7, HEG1, CDC25B, PCK2, RNASEH2A, SOWAHD, FANCM, FIRRM, FAM222A, MCM6, ELF1, SYNM, CEP85, BMF, STAC, RIMS3, PKMYT1, CCN5, ZNF235, SHCBP1, GRIK2, ANXA4, EFHD1, TIPIN, FST, DCTPP1, TP73, ERCC6L, WDR62, DTL, OLFML2A, PPIF, MCM5, TROAP, RFC4, ALYREF, CLU, SASH1, TMPO, SIPA1L3, TNFRSF12A, XRCC3, RGS20, PARP2, P2RX4, GPRIN1, MEF2C, CLIP3, HELLS, SLC25A10, CLEC3B, CEBPD, RUMY4, VTN, FAM20C, CNIH2, HAS3, PDCD1LG2, SACK1D, EEF1AKMT4, LHX4, LRRN1, FEN1, UST, NPTX2, TSPAN14, SKA3, CEP128, ATAD3A, FHL1, ARID5B, SRSF2, FAM107B, TPX2, RRM1, IL4R, TAPBPL, SLITRK6, MANBA, TRAPPC6A, NATD1, TLCD2, KIF23, CCP110, GPR3, HAUS3, BRIP1, DNMT1, COBLL1, ADGRL3, KLF2, ENTREP2, NDC80, PODXL, GPR137C, H2AX, AR, TCP11L2, PHKA2, KLHDC9, MTFR2, OLFML2B, SFXN2, JDP2, ESPL1, MOSMO, ELF3, TK1, PFKFB2, SGO1, CTPS1, SLC25A19, CDT1, C3orf52, RAB3B, TMEM255A, ZNF551, TTLL1, LDAF1, MXD3, POLE2, SLC29A1, MFAP4, FAXDC2, DAAM2, TMEM117, KCTD8, THSD4, USP1, NEIL3, SLC2A12, INCENP, ATAD2, SH2B3, SPANXC, CENPN, DHFR, KRTAP2-3, MCM7, CDC20, LPP, ASNS, CMTM1, MYO7B, PRADC1, NCAPG, PARP9, FHOD1, NGF, CLHC1, PDE5A, PLPP1, POLD3, LY6K, BATF3, DHTKD1, SPC24, SDF2L1, CARD10, PIMREG, JAKMIP2, TMEM170A, WDR76, NRXN3, SYNPO, ABHD4, NCAPD3, PHF19, MCOLN2, NUSAP1, CTIF, RNF207, RBL1, STC1, RPA2, ADAM22, MINDY1, E2F2, LPAR5, MRTO4, FGF5, BTN3A3, ANLN, PBXIP1, CEP55, TNFRSF10D, KLHL24, SYT6, SMIM14, PPAT, RHOBTB3, CDCA2, CCDC191, MR1, SLC66A3, SRSF7, PLEKHA6, AQP1, SLC2A1, NCAPH2, TLCD4, SLC24A1, GRIA3, ELN, CDC25A, PDGFRA, SPRY2, BCAR3, SDC2, ITGB3, MYBL2, SLC12A8, AEN, GPRC5A, STK33, PTX3, UCK2, RECQL4, DEPP1, PRSS23, NANS, GSTM4, FNDC5, CEP76, SH3BP5, SHISA4, DCLRE1B, CCDC169, TOP3A, KIF18B, ITGB3BP, LIMS3, PHGDH, MB, UAP1, ITGBL1, CPE, ACYP1, DCLK1, POLA1, HECW1, TUBA1B, VAV3, FRAT1, PDGFD, TICRR, PDCD4, G0S2, EPHA4, ZMYND19, H1-0, DEK, ANK2, CLYBL, DLX3, SYBU, PLXDC1, PNRC1, CDS1, SCX, BFSP1, MAMLD1, HERC6, RUMY1, STAMBPL1, PARP14, FN3KRP, MYEOV, GINS1, TTC21B, CYP1A1, IQGAP3, NABP1, THOC3, CENPM, NPTX1, KIF11, SGPL1, PRKCA, PDGFRB, IL34, ETV4, TAF5, KNL1, BTN3A1, SULT1A4, ATAD3B, PKIA, CMC2, DEPDC1, BAMBI, DOCK5, LRRC45, GPAT3, PDE8B, CENPX, AURKB, DDX11, LAYN, AGO4, RACGAP1, SOCS2, SSC5D, CLMB, GMNN, SEMA7A, GPNMB, EXO1, WARS1, GREM1, TOMM40, SNRPB, LYRM9, CDKN2D, DIAPH1, SULT1C4, JAZF1, ALDH1L2, CEP152, ANGPTL4, MB21D2, MFSD2A, SAMD5, TMEM35B, KIZ, SLC25A36, RAD51, MCOLN3, FLRT1, MZT1, CREBRF, SOX4, MYO19, RPA3, CDK1, CENPE, XKRX, FLRT3, GMPPB, CDCA7, TMEM201, CMSS1, SFRP1, CLSPN, CALD1, HYPK, CCDC88C, SERHL2, PRICKLE1, SERPINA6, RAP1GAP2, CCND1, KNTC1, FBLN5, ADAMTS10, NPY1R, THRA, FPR1, IFIT2, DGLUCY, CNTN3, CDC25C, COXFA4L2, GPC6, GLT8D2, E2F1, ELOVL2, EXOSC9, SERPINB2, PHLDA1, SAC3D1, APBA1, NCAPG2, SPAG5, RFC5, MCM4, TSHZ2, ESM1, GTSE1, SPHK1, DSN1, CADPS2, ARHGAP11A, PPARGC1A, COL9A2, MPPED2, PPP2R2B, ATOH8, HBEGF, MPP3, SLC7A11, C21orf58, ANKRD28, ARSL, DONSON, VLDLR, BCKDHB, AURKA, KIF2C, RUMY3, TEDC2, KIF15, BCL2L12, NOL12, ALDH3B1, REEP1, LMNB2, NOP16, UBE2C, SUV39H2, EMP2, MCM2, CHAC2, CAMK1D, CABLES1, TFPI2, GINS2, CPZ, TRMT6, CCNF, CTH, DUSP23, LMNB1, DBP, SPC25, RNF150, GABARAPL1, CMBL, NOG, HASPIN, PDXP, UHRF1, NCAPH, MDGA2, DNAJC9, ASPM, E2F8, CST11, PLD1, SCYL3, SERPINB7, SATB1, ANKLE1, HSPE1-MOB4, GNAQ, DEPDC1B, BRI3BP, ADK, APOBEC3B, RUNX1T1, RGS5, ARHGEF10L, URB2, AUH, TAS1R3, HES4, FBXO5, FLVCR2, ORC6, FJX1, RAD54B, NAV3, DDR2, CBS, SYTL1, RRM2, SCN5A, TOP2A, RAD18, ATP9A, UBE2S, XYLT1, STRIP2, CHRM2, CCDC159, DNA2, BDKRB1, TRANK1, RASSF1, ADGRG1, DACT1, LRFN5, SMC1A, IFT140, CCNE2, DLGAP5, STIL, OTULINL, ECH1, CCDC92, PSMD2, LHX6, RBM43, HPDL, CDCA4, TGFB3, C9orf40, TIMELESS, CITED2, PLEK2, HMCN2, PLXDC2, KCNMA1, DPF1, KIF24, LIG1, MYBL1, ZNF530, ZNF836, SPON2, FBXO43, BTN3A2, CLN6, SASS6, TUBB4B, AK5, DUSP7, VRK1

Column: 41467_2023_37633_MOESM7_ESM.xlsx-IP_JUN_in_WT_vs_sgJUN_cells-Supplementary_Data_4_List_of_interactors_of_JUN_identified_by_label-free_quantitative_proteomics
Caption: identified proteins that interact with JUN in SAOS-2 cells (Fig. 7a and Supplementary Data **4**)  Supplementary Data 4
Genes (253): SMARCA5, HSPA5, SERPINB12, MYO1C, PGAM5, NEXN, SEPTIN7, ZNF384, RPL14, ALPL, MYO1B, SRSF7, SSBP1, ACTN4, VIM, LIG3, H4C1, RPSA, DHX15, EEF1G, DNAJC11, MLLT10, ATF2, POLDIP3, SSRP1, TMPO, BAZ1B, LMNB2, ZCCHC17, PKM, CAPZA2, MGST3, DBN1, RALY, PRPF19, PLEC, CALD1, TMOD3, NMNAT1, RPL13, MSN, EIF4A3, PARP1, MYL6, FOSL2, ACTN1, ATN1, XRCC6, LMNA, TPM4, RPL34, GANAB, RPA1, ADAMTS13, MYO5A, HNRNPA3, RACK1, LMO7, PUF60, PITPNM1, RPL10A, ATP5F1B, PCBP1, ACTG1, CKAP4, PNKP, FABP5, RPL24, RAD23B, MECP2, SUPT16H, TPM3, DSC1, DCD, MYH9, RAN, HNRNPU, FOSB, RBM39, PIP, TUBA1B, P4HB, ERH, SUN2, MDH2, VDAC3, IMMT, ILF3, VAPA, PHF14, TRIM28, YWHAZ, MLLT6, ANXA1, RPL23A, CSRP1, CAPZB, GPC4, EEF2, DNAJC9, CASP14, ARG1, SF3B3, MAGED1, ATAD3B, ADAR, FN1, SMARCC1, JDP2, HSPA8, HNRNPC, S100A8, MVP, MTX2, RPL18A, CAV1, SEPTIN9, FLNA, NONO, RPA2, COP1, H1-5, HP1BP3, HNRNPF, LIMA1, ATP5F1A, BCL11A, RUVBL2, MYL9, CCDC127, PDIA3, XPC, RAB10, VDAC1, CHCHD3, EMD, PGK1, DHX30, RPL4, THY1, ARGLU1, RAI14, RPL28, TFAM, SNRNP200, TOP2A, NPM1, RUNX2, MYO6, DOT1L, DDX5, LMNB1, HSPD1, PPIA, ASH2L, CEBPB, HSP90AB1, HNRNPUL1, MATR3, SFPQ, UPF1, HNRNPH3, DCAF7, RPL21, TOP1, DDB1, MRPS23, NUMA1, PARP2, RPN1, KMT2A, CARD19, NUDT21, LEMD2, MPRIP, MYL12A, GPC1, LDHB, SNRPD3, EEF1D, TPM1, SMARCA1, ARPC2, SAMM50, WDR5, HCFC2, RPL11, HSP90B1, JUP, ATF7, ATF3, TAGLN2, HSPA9, APLF, DAZAP1, ENO1, RPA3, CREB5, ACTL6A, STK40, HADHA, SMARCC2, PHB2, MYH10, ALDOA, MACROH2A1, RPL7, JUN, GRN, HMG20A, XRCC5, HGS, CLTC, PRDX1, BAG2, RPL35A, HSP90AA1, DHX9, SMARCB1, PFN1, HNRNPH1, HNRNPK, PRSS3, CHMP4B, CAPZA1, PURA, ACTR3, VDAC2, ILF2, C1orf35, MSI2, CHMP1A, BANF1, CBFB, MYL6B, DSP, FOSL1, GAPDH, TGM3, TPI1, HNRNPD, RPL12, FOS, HNRNPM, YWHAQ, ATAD3A, CNN3, SYNCRIP, DSG1, HNRNPA2B1, DDOST, RBBP5, XRCC1

Column: 41467_2023_37633_MOESM7_ESM.xlsx-IP_JUN_after_pona_treatment-Supplementary_Data_4_List_of_interactors_of_JUN_identified_by_label-free_quantitative_proteomics
Caption: identified proteins that interact with JUN in SAOS-2 cells (Fig. 7a and Supplementary Data **4**)  Supplementary Data 4
Genes (245): RPL28, C1orf35, HNRNPH1, HADHA, HNRNPF, RAD23B, RPL18A, ACTB, TOP2A, FABP5, PURA, PIP, VIM, SSRP1, RPSA, DOT1L, CALD1, MATR3, CAPZA2, DSP, FOSB, LDHB, RAI14, MSI2, SMARCC2, THY1, ILF2, PNKP, TPM4, YWHAQ, IMMT, H4C1, HNRNPH3, MYH9, ATP5F1A, CEBPB, LMNB2, ALPL, GPC1, SMARCB1, CASP14, PFN1, LMO7, FN1, RALY, SMARCA5, HSPA8, CREB5, BAG2, MYO1C, COP1, TPM1, RPL10A, ENO1, LEMD2, ARG1, DDX5, PKM, DHX9, HNRNPU, MSN, MYL12A, RPL21, RPL34, HSPA5, CHMP4B, ACTN1, ACTR3, VAPA, SSBP1, SRSF7, GRN, RUVBL2, DHX30, BCL11A, RBM39, NONO, SNRNP200, XPC, MGST3, ACTG1, SMARCA1, ATAD3B, PRDX1, TFAM, VDAC3, RPA1, FOS, JDP2, FOSL2, HNRNPA2B1, GPC4, RPA3, HNRNPA3, MYL6, CLTC, HNRNPD, ASH2L, ACTN4, SNRPD3, BANF1, DNAJC9, RPL7, ATF2, MECP2, CAV1, RPL11, ERH, PITPNM1, JUP, YWHAZ, ATN1, DDOST, HNRNPUL1, CNN3, NEXN, CHCHD3, DCAF7, HSP90AB1, RPL13, MYL6B, XRCC5, DDB1, PPIA, APLF, CKAP4, PHB2, EEF2, HSP90AA1, GAPDH, TMPO, RPL4, ADAMTS13, TMOD3, SAMM50, MYH10, DSC1, RPL23A, HP1BP3, RBBP5, DNAJC11, HCFC2, ATF3, CHMP1A, ZNF384, VDAC1, ATAD3A, ATP5F1B, CARD19, FLNA, SUPT16H, HMG20A, ADAR, RPL12, LIMA1, MYO6, PARP1, EIF4A3, SUN2, RUNX2, RACK1, ACTR2, NMNAT1, RPL35A, MLLT6, SERPINB12, HGS, SFPQ, ACTL6A, ILF3, VDAC2, RPL24, SF3B3, PDIA3, NUDT21, FOSL1, NUMA1, EEF1D, PARP2, PRSS3, LMNA, EMD, MTX2, CAPZB, UPF1, XRCC6, ZCCHC17, HSP90B1, DCD, MYL9, TPI1, ATF7, HNRNPK, JUN, RPA2, HSPD1, DAZAP1, HSPA9, RAN, WDR5, PLEC, MYO1B, PGAM5, LMNB1, MRPS23, HNRNPC, TUBA1B, CAPZA1, HNRNPM, RAB10, ALDOA, SEPTIN9, CBFB, H1-5, XRCC1, MACROH2A1, MAGED1, DBN1, TRIM28, MYO5A, RPL14, PHF14, PRPF19, CCDC127, SYNCRIP, MVP, GANAB, BAZ1B, SMARCC1, TPM3, DSG1, NPM1, KMT2A, TOP1, LIG3, PCBP1, ARGLU1, MPRIP, POLDIP3, STK40, MLLT10, PGK1, RPN1, DHX15, EEF1G
